Paper: PMC5405414
Source: Rummagene, which extracts columns of genes from supplementary tables. Genes are given as human symbols even where the study used another organism, and not in the table's order.

Column: srep46085.nxml--K2P_channel
Caption: genes96. K2P channel primers were designed using PrimerBlast (NCBI). Primer sequences are shown in **Table 2**  Primer sequences for qPCR analysisKCNK1KCNK2v1KCNK2v2KCNK3KCNK4KCNK5KCNK6KCNK7KCNK9KCNK10KCNK12KCNK13v1KCNK13v2KCNK13v3KCNK15KCNK16KCNK18GAPDHARBPPSMB2Β-actin
Genes (9): KCNK2, KCNK3, KCNK5, KCNK9, KCNK1, KCNK4, KCNK6, KCNK10, KCNK18

Column: srep46085.nxml--Target
Genes (14): GAPDH, KCNK3, KCNK1, PSMB2, KCNK10, KCNK5, KCNK12, KCNK15, KCNK18, KCNK16, KCNK7, KCNK4, KCNK6, KCNK9
